Paper: PMC3425962
Gene lists read by software from the paper's tables and supplementary files (Rummagene). Names were converted to human gene symbols, whatever the organism studied; row order is not kept.

Column: JBB2012-902707.nxml--Unnamed_4
Caption: sludge and packed zones of the AHR at the operating conditions C1, C2, and C**3**  The partial 16S rRNA gene sequences of ARC domain and organism with the best-matching sequences determined by BLAST searchesK11K8K2K6K7K9K1K4K5K10
Genes (8): C5, C7, C4A, C9, C6, C3, C2, C12orf57

Column: JBB2012-902707.nxml--Unnamed_5
Genes (6): KRT10, KRT7, KRT9, KRT4, KRT1, KRT5

Column: JBB2012-902707.nxml--Unnamed_7
Genes (9): F11, ATP5PF, F8, F10, F2, F9, F7, F5, F3
